Paper: PMC5496127
Gene lists read by software from the paper's tables and supplementary files (Rummagene). Names were converted to human gene symbols, whatever the organism studied; row order is not kept.

Column: 2913648.f1.docx-0-Symbol
Caption: Differential Analysis of Genetic, Epigenetic, and Cytogenetic Abnormalities in AML
Genes (77): APH1A AURKA BCL2L13 CD86 CSF2RB CTBP2 DLL1 DLL4 DTX1 DTX3 DVL3 E2F1 E2F3 E4F1 EEF1A1 EHMT2 F3 FBXL2 FOXM1 GATA3 GPX3 HES1 HES5 HEY1 HEY2 HEYL HK3 HLA-DRA IL1B IL3RA INCA1 KAT5 LYN LYZ MDM2 MT-CO2 MT-CO3 MT-ND4 MYB MYCN NCAM1 NOTCH1 NRARP PDHA1 PDP1 PDPK1 PPP1R13L PRSS1 PRSS2 PSEN1 PSEN2 PSIP1 PSMB10 PSMB8 PSMB9 PSME1 PTPN6 RACK1 RPL11 RPL3 RPL34 RPL41 RPL6 RPS12 RPS24 RPS25 RPS4X RUNX1 SALL4 SERPINB2 STAT5B TET1 TP53 UBE2I WT1 XIAP ZFP36L2
